Gene lists read by software from the paper's tables and supplementary files (Rummagene). Names were converted to human gene symbols, whatever the organism studied; row order is not kept.

Genes (26): TNPO2 RETREG2 TFDP2 TMEM63A PRPF31 TAF6L SOS1 FKBP6 CSDE1 PLA2R1 TMED9 AMFR BIN3 ARVCF VAMP2 TMEM187 ESD PBX2 DCTD EIF4B ZNF134 SPTB DNM2 FGFR3 CAMLG PDCD2
Column: 1741-7015-9-2.nxml--Gene_Name
Caption: regulates perhaps a third of the approximately 1,000 shear responsive genes. For example, the **4**  Shear stress biology genes contributing to core enrichment: spectrum of vascular biological functionsGene nameBMP4BMP6CCL2CD34CENPFCTGFCXCL12CYP1B1CYR61DPYSL3EDN1EEF1A2ELNF3FGF2FN1GAPDGBP1GJA5GSTP1IL8ILKJAG2JUNBKIF20AKLF4LIG3MAPRE1MATN2MYCNOS3PFDN2PLATRGS3RHOARHOBS100A10SP1TBXAS1TGFB1THBDTHBS1TRA1TUBG1VCAM1VIPR1XPO1

Genes (37): CCN1 RHOB S100A10 KIF20A GSTP1 ILK PLAT FGF2 RHOA CCN2 CCL2 CXCL8 RGS3 CENPF CD34 ELN KLF4 JAG2 GAPDH MATN2 LIG3 BMP6 CXCL12 JUNB DPYSL3 MYC CYP1B1 NOS3 PFDN2 GBP1 BMP4 EDN1 FN1 F3 GJA5 MAPRE1 EEF1A2
Column: 1741-7015-9-2.nxml--Gene_Contributes_to_Core_Enrichment

Genes (9): THBS1 XPO1 SP1 THBD TGFB1 VIPR1 VCAM1 TUBG1 TBXAS1
Column: 1741-7015-9-2.nxml--Gene_Does_Not_Contribute_to_Core_Enrichment

Genes (34): DKK2 EFEMP1 ANXA5 FGFR3 EDN3 ESM1 FGF6 APOE AKAP1 CD58 FOSL1 ANXA2 EIF4EBP2 CEACAM1 CD164 CYP1A1 CAV1 EIF4G3 CD68 E2F5 ACTB EGR1 F2R CD1D FOS ARL4D F2 CCL15 FTL FLT1 CDKN1A CCL25 FTH1 ASS1
Column: 1741-7015-9-2.nxml--Unnamed_2

Genes (35): ITGB3 HADH KLF2 METAP2 IL33R ICAM1 MMP14 GNG5 LRP2 LAMB1 GRN NOTCH4 GJA1 IL16 MMRN1 GNAS GNB2 IL15 IL13RA1 NUMA1 LIMS1 NQO1 HMOX1 MMP1 PDGFRB MGP OLR1 JUN OGT MYD88 IL1R1 NFKB1 PDGFRA MED15 IFITM3
Column: 1741-7015-9-2.nxml--Unnamed_3

Genes (35): RPL30 PFDN5 TFPI SPTA1 CD40 TNFSF8 SELE VCL VWF RPS11 TUBA1A SOD2 RPL34 SAT1 WNT2B SPARC THBS4 RGS5 UNG PDPK1 SMARCD1 TSC22D1 TNFRSF1A CLEC11A SPTAN1 SERPINE1 VEGFC SLC35F2 RPS7 PECAM1 STAM PTGS2 SERPINE2 TXNRD1 TEK
Column: 1741-7015-9-2.nxml--Unnamed_4

Genes (46): NOS3 RHOB THBS1 VCAM1 KIF20A RHOA TUBG1 JUNB PLAT F3 GJA5 GAPDH ILK RGS3 CXCL12 BMP4 GBP1 CCN2 LIG3 FGF2 TBXAS1 CYP1B1 DPYSL3 KLF4 XPO1 ELN GSTP1 CCL2 VIPR1 CXCL8 EEF1A2 CENPF MATN2 PFDN2 JAG2 MYC S100A10 MAPRE1 EDN1 BMP6 CCN1 THBD FN1 SP1 CD34 TGFB1
Column: 1741-7015-9-2.nxml--Unnamed_0

Paper: PMC3029215
